Source: Rummagene, which extracts columns of genes from supplementary tables. Genes are given as human symbols even where the study used another organism, and not in the table's order.

Genes (206): MAPK1 IRF2 APLN KDM1A AHR CNOT7 PAF1 CDX2 HIF1A ABHD5 IL21 ADAM17 ESR1 SMARCD3 SYVN1 SOX11 PRR7 OGA FANCC BCL6 SMC3 CREB1 DAB2IP AP2M1 ENTPD5 RAD21 EBI3 ADRB2 KLB PRKCD ACOT8 ERBB2 FGF19 HTR7 GATA4 MEF2A RFXAP EPAS1 MGAT4C HLA-B DRAP1 FGFR2 CREBBP DNAJB6 PRMT6 CYBB NFKB2 MYD88 GABBR2 ASB9 SRY DICER1 HLX ERN1 IFNA2 PPARG TNFRSF10A TNF SMPD1 ALG10 FOSB HDAC6 HNF1A LGALS3 RNF187 USF1 FOSL2 SIN3B EGR1 ALB SMAD4 AR MEMO1 IL27 EIF2AK4 SPI1 POU2F1 CDK9 DDOST PRKCE IL1RN BRMS1 NODAL EGF CUL4A TRAF7 ARRB1 KLHL2 TGFBR2 IL6 COL1A1 MAP3K7 ABCB6 TGFB1 FGF21 SARM1 RAPGEF3 NFIX IRF4 YY1 MAPK12 SMARCA4 SRF CTNNB1 USF2 PA2G4 ATF1 MYB MITF PSMD4 N4BP1 TP63 PRKCA NCR2 MAPK7 GJA1 IGF1R CLCA1 ZBTB32 CDKN1A TGM2 HNF4A ITGB2 ITGAV ELF4 SP1 IL1B IFNL1 IL17RA GH1 MGAT5 SATB1 PIK3R1 ESRRG ALG8 SMAD1 TNFSF10 RFX5 TLR3 GATA2 RUNX1 ELK1 NR0B2 NLRP12 DMTF1 PRR13 FOXO1 CACTIN ALG6 PML RELA SPHK2 VDR AGT MTA3 IRF8 STAT3 ZBTB7B POU2F2 BRCA1 MAP3K3 RACGAP1 CEBPA FGF2 NR3C1 NSD2 EIF2AK2 EHF NFKB1 TBXT SP3 TREM1 CALR DDR1 PDLIM2 SNCG IFNG SBDS GPBP1 PRPF4 SP7 FOXO3 FOXA2 MOGS COL2A1 NELFA PPARD RRM2 IL13 MYC SIN3A LY6E JUND ALG5 HIC1 INSR RELB TCF4 MTDH HERC5 RFXANK TAB1 AGTR1 MNT CYP2E1 STAT1
Column: elife07125s005.xls-Upstream_Regulators_UP_3-fold-2000-2015_QIAGEN_All_rights_reserved
Caption: IPA analysis output for genes changed >threefold. Excel spreadsheet output from IPA (www.ingenuity.com), indicating predicted up- and down-regulated pathways and regulators from Ptf1a cKO RNA-seq data, based on a differential expression threshold of threefold.DOI: http://dx.doi.org/10.7554/eLife.07125.026

Genes (117): JUP EEF1A1 HNRNPA1 URI1 CDC37 FTL RGS3 RFX3 PMEPA1 MAP3K11 CDK9 GLIPR1 ACTL6A NOTCH1 UGT2B15 FBXW7 RASSF1 OBSCN VEGFD RPRD1B CAVIN1 PXN LIMK1 GLRX3 PIM2 ZMIZ1 SFPQ RAMAC MRE11 RPS14 RBCK1 CDC45 MED26 CBX4 MYH9 MKNK1 MTBP AFF4 TDG WWOX PNPT1 FTH1 RCHY1 YBX1 NFATC1 MAF SNRK PHB1 CCND3 CIP2A HNF1A RPL15 NUBP1 IREB2 FLT4 PCYT1A FUT8 RPL21 AIRE BCAS3 CDK11B TOP2A ACO1 ZMIZ2 GLI2 ERVW-1 CXCL8 CTR9 ATAD2 DACH1 ZNF217 KLF10 HTATIP2 RPA2 PELP1 CD28 NCOA5 FLT3 KDM4C PRKACA CTNNBIP1 CD40LG CXCL2 FKBP5 ERF SMO ESR2 P2RY2 HNRNPK PKM ENO1 CXCR2 DAXX HNRNPA2B1 NKX3-1 SP2 MS4A1 CARM1 ABCB7 RNF14 PRKACB TRIB3 BMP2 RPS20 ITGB5 SSBP2 SIN3A TERT PLD1 ESR1 XAF1 GTF2I MEMO1 UGT2B17 HSP90AA1 KAT5 GNE
Column: elife07125s005.xls-Upstream_Regulators_DOWN_3-fold-2000-2015_QIAGEN_All_rights_reserved

Genes (318): CXCR2 ACOT8 CDC45 DICER1 CDK9 ITGB5 AHR GATA2 TP63 CACTIN HIF1A KDM4C GNE MTBP HNRNPA2B1 RCHY1 ABHD5 ATAD2 SMARCA4 ELK1 RPS14 DDOST RRM2 SMAD4 CDX2 IRF4 GATA4 GLRX3 POU2F1 SMPD1 EIF2AK2 MTA3 FTL RFX5 IL6 SPI1 CEBPA FLT3 TNFRSF10A RUNX1 RELB ENTPD5 BRCA1 DRAP1 EPAS1 SP1 CREB1 PXN MAP3K7 CLCA1 FOSL2 VDR PRKCD SYVN1 ACTL6A VEGFD RELA KLHL2 ALG8 MS4A1 JUND MKNK1 PRPF4 DMTF1 SIN3A SMARCD3 FGF21 MYB TLR3 ZBTB7B P2RY2 HLX ACO1 CDKN1A SBDS NSD2 NOTCH1 MOGS TRIB3 RPL15 ESR1 FGFR2 NFIX MAPK7 MNT PA2G4 FOSB USF2 TREM1 ALG6 YY1 SP7 PRKACA HNRNPK BCL6 ERN1 PML TERT CDC37 ERBB2 ERF NLRP12 RBCK1 PCYT1A FGF2 ARRB1 NFKB1 AIRE CD28 MYC FOXO3 ALG10 KLF10 ZMIZ2 SARM1 NCR2 FBXW7 RNF14 GTF2I GLI2 USF1 RACGAP1 FANCC SRF GJA1 COL2A1 PSMD4 MAP3K11 TNFSF10 GH1 RFX3 PMEPA1 RPA2 AGTR1 LY6E MTDH GLIPR1 IGF1R IL27 ABCB7 NCOA5 ITGB2 EHF LGALS3 RFXANK RPS20 PRKCA TGM2 MAPK1 RPRD1B BMP2 EIF2AK4 ADAM17 DAB2IP PDLIM2 ESR2 STAT3 IL1RN SFPQ ATF1 CIP2A HDAC6 SNRK RNF187 MITF BRMS1 CYBB COL1A1 XAF1 CNOT7 MED26 IFNG NKX3-1 MGAT4C SP2 CCND3 MYH9 IFNL1 RAMAC NR0B2 MAF CAVIN1 IRF8 IREB2 PIM2 PPARG CARM1 SIN3B SMO CUL4A URI1 IL1B TGFB1 PELP1 CALR PIK3R1 PRKCE CTNNB1 NFKB2 HNRNPA1 AR ENO1 INSR NR3C1 WWOX LIMK1 HTATIP2 ELF4 EGF CXCL8 SATB1 RASSF1 ADRB2 ALG5 PRR7 NODAL PPARD FOXO1 EBI3 SSBP2 SMC3 PHB1 IRF2 NELFA RFXAP SRY DDR1 TRAF7 RAD21 GPBP1 CYP2E1 ZBTB32 CTNNBIP1 YBX1 ASB9 IL17RA KAT5 SNCG HTR7 PLD1 AP2M1 JUP CBX4 FOXA2 OGA TOP2A FLT4 MAPK12 PNPT1 DACH1 HLA-B UGT2B17 IL21 TAB1 PRMT6 IFNA2 DAXX SOX11 AFF4 HERC5 FUT8 HNF1A PAF1 TGFBR2 CXCL2 MRE11 TCF4 ALB HSP90AA1 STAT1 NFATC1 MEMO1 MEF2A KDM1A KLB ABCB6 IL13 HNF4A CTR9 ZNF217 RGS3 ESRRG BCAS3 FGF19 NUBP1 GABBR2 OBSCN CDK11B ERVW-1 PKM SPHK2 SMAD1 UGT2B15 DNAJB6 MYD88 POU2F2 CD40LG TBXT MAP3K3 SP3 EEF1A1 RPL21 N4BP1 TDG TNF EGR1 CREBBP FTH1 ZMIZ1 MGAT5 RAPGEF3 APLN HIC1 ITGAV PRKACB FKBP5 AGT PRR13
Column: elife07125s005.xls-Upstream_Reg_Comparison_3-fold-2000-2015_QIAGEN_All_rights_reserved

Genes (261): C3 NEUROG1 CCN5 PGR AR FGF2 ATG5 GH1 ELF3 NFKB1 CHI3L1 SFRP4 TWIST2 TNFSF10 LGALS1 IL1B LOXL2 TP73 SP3 DAB2IP PTGES FOXA1 IGF1 CYBB DAXX ALB SMARCD3 RFXAP CNOT7 IL21 DICER1 IDH2 SRF KDM5B NLRC5 SATB1 HLX UGCG DNAJB6 MAD2L2 NFIX KRAS HGF SUPT16H ESR1 AMER1 IFT57 ZAP70 SREBF1 FES TARBP2 RFXANK TGFB2 TREM1 SMAD7 EGF RELA PPARA PPARG BCL6B PPP2CA NR3C1 F10 HIF1A TAC4 ELAVL1 PDGFRB CSF2 ZNF148 PBX1 APC TGFBR2 ADM CXCL12 FGF21 S100A4 IL15 CRTC1 HSP90AA1 AKT3 CCR2 ITGAL LCK STAT1 SLC29A1 NFYA CDKN1A ZBTB7A IRF2 FZD8 TSC22D3 MIA CLCA2 PDLIM2 CD40 SIRT1 MYB CSF1 RUNX3 RARA NRXN1 MITF JUN TLR3 HTATIP2 VDR HSF1 CCNK TCF4 SMC3 ZNF652 ERN1 MNT RUNX1 MAPK7 HDAC6 E2F1 NEDD9 PLAA FANCC TWIST1 MAPK1 PTGS2 SIN3B RFX5 CLDN7 TP63 BMP7 SOX9 CIP2A SMARCA4 USF1 SERPINB2 IDH1 CCL2 TGFB1 YY1 XAF1 TNF IFNAR2 PRKCA EPAS1 FOXP1 STAT3 IL10 SBDS SOCS1 SF1 FOXO1 PLCD1 SREBF2 GAPDH SPI1 HAS2 IL6 MAP3K7 MYOC GRHL2 IRF8 TP53 ERBB2 SPDEF CDX2 FOXO3 AGT HMGB1 PRKCD MS4A1 L1CAM LIPE PRDM1 ELF4 SYVN1 PAF1 NUPR1 SOX11 MCAM EIF2AK2 LGALS3 CHRNA3 TBXT APLN PRKCE NR3C2 GLI1 FOXA2 MAPK9 CTNNB1 JAK1 ATG7 ULK1 TGM2 CYP2E1 GLIPR2 PRKRA SIN3A ROCK1 HNF4A KLF11 CD24 PDGFRA BECN1 EGR1 FGFR2 HNRNPA2B1 PDX1 IL33 IFNB1 ETV5 CEBPA VIPAS39 MAP2K1 OGA PIK3R1 NOX4 SPP1 HSPA5 SMAD1 CCL5 SP1 ZBTB7B PSMD4 IFNA2 IGF1R COL18A1 IRF1 RXRG EBI3 KCNN4 PLAUR IL27 IFNL1 ENTPD5 MDM2 TNFSF11 BCL6 IL1RN SMAD3 TAB1 HDAC1 CALR HNF1A DEF6 PURA MYC UXT YAP1 BRD2 PRKAR1A HTR7 PML IL13 FGF7 CCN2 EHF IL4 ELANE CDH1 FBN1 IFNG ITGB2
Column: elife07125s003.xls-Upstream_Regulators_UP_1_5-fold-2000-2015_QIAGEN_All_rights_reserved
Caption: Ingenuity Pathway Analysis (IPA) analysis output for genes changed >1.5-fold. Excel spreadsheet output from IPA (www.ingenuity.com), indicating predicted up- and down-regulated pathways and regulators from Ptf1a conditional knock-out (cKO) RNA-seq data, based on a differential expression threshold of 1.5-fold.DOI: http://dx.doi.org/10.7554/eLife.07125.024

Genes (69): IL6R PXN FBXW7 MXI1 GFI1 ACTL6A LNX2 GLI2 DDX17 FANCC RBL2 SYVN1 MS4A1 NME1 SREBF1 RBCK1 BRD4 HNRNPA1 PIN1 CHRNA7 MKNK1 RUNX3 A2M RPRD1B CXCR4 RAB1B EIF4E CETP PCDH11Y FTH1 IL5 PKM MEMO1 BMP10 STAT5B ESR1 CIP2A MYC PRKCZ GLI1 ATF6 CSF1R PLSCR1 SNRK ITGA5 PLD2 ELK1 ATAD2 BRD2 SND1 ESR2 SRC ZMIZ2 CDK8 DNMT3B TRIB3 CDKN1B SMO GDF2 NDUFA13 NRIP1 IGF2BP1 RNF31 ABCB7 CARM1 PGR AZGP1 LGALS3 ATF4
Column: elife07125s003.xls-Upstream_Regulators_DOWN_1_5-fo-2000-2015_QIAGEN_All_rights_reserved

Genes (318): VDR ATF4 ABCB7 ETV5 ELAVL1 UXT MEMO1 OGA LNX2 TREM1 CETP CIP2A MAP2K1 PPARG TGFB2 PDX1 PRKCZ HDAC1 SIRT1 IFNL1 RAB1B SFRP4 TAB1 HNRNPA1 TNF TRIB3 SERPINB2 RXRG IRF8 TWIST2 GLI1 ELANE MKNK1 JAK1 CCL5 TGFBR2 DICER1 SRC EBI3 CSF1 EGF TGFB1 ERBB2 FOXA2 GRHL2 AZGP1 NEDD9 TWIST1 CD24 BRD2 KCNN4 ELF3 RUNX1 PIN1 CSF1R PML SYVN1 KLF11 IL6 FGF7 MXI1 NFIX XAF1 CXCL12 EIF4E PLD2 PRKCD S100A4 EGR1 SMC3 TSC22D3 PDGFRB CDKN1B ZNF652 IFT57 RNF31 SMAD3 MS4A1 IFNB1 IL1B CSF2 NDUFA13 APC CTNNB1 AGT LCK STAT3 EHF PTGS2 TAC4 IRF1 MYOC IL6R NFYA NOX4 NRXN1 ESR2 DAXX ALB COL18A1 DDX17 RPRD1B CDK8 IL1RN MAPK7 SIN3B NUPR1 F10 IFNAR2 CCNK MAPK1 HSP90AA1 APLN FOXA1 CDKN1A BCL6B SOCS1 ADM IGF1R SMO PRDM1 BECN1 CEBPA PSMD4 PKM IL15 FOXO3 TNFSF11 ENTPD5 GAPDH HDAC6 IFNG MAPK9 RELA GLI2 CCN5 RUNX3 SOX11 YY1 SMAD7 RFX5 PIK3R1 SREBF2 ERN1 SMAD1 NLRC5 DAB2IP CLDN7 SREBF1 HLX AR SLC29A1 RFXAP CHRNA3 CCR2 PLAA HTATIP2 PGR MAP3K7 FOXO1 SNRK DEF6 IGF2BP1 TNFSF10 LGALS3 SUPT16H SIN3A RBL2 IL5 IL10 FANCC ATG7 ZMIZ2 FGF21 TLR3 IL33 CDX2 BMP10 MIA MCAM LIPE AMER1 A2M CHRNA7 FBN1 IDH2 ZAP70 SPP1 ITGAL NEUROG1 BMP7 CXCR4 CD40 CNOT7 FZD8 STAT1 HNRNPA2B1 FGFR2 GDF2 ZNF148 HNF4A FBXW7 SRF TARBP2 MYC MNT GH1 AKT3 HAS2 NR3C1 HIF1A SPI1 ESR1 CCL2 CHI3L1 HSF1 LOXL2 CYP2E1 IGF1 ZBTB7A ULK1 SOX9 IDH1 GLIPR2 CCN2 PRKCA PCDH11Y PPARA E2F1 CARM1 FOXP1 SMARCD3 IL13 ROCK1 IL4 CALR PLCD1 CYBB MDM2 ZBTB7B NR3C2 STAT5B ELF4 UGCG USF1 SPDEF PXN SF1 MITF RBCK1 ITGA5 EIF2AK2 PLSCR1 PRKCE SATB1 RFXANK ATG5 PTGES GFI1 JUN PDLIM2 NME1 RARA VIPAS39 CLCA2 BRD4 PLAUR SP1 PPP2CA SND1 PBX1 ACTL6A FES LGALS1 FTH1 TP53 HNF1A ELK1 NFKB1 CDH1 FGF2 PRKRA CRTC1 ATF6 MAD2L2 KDM5B TGM2 HGF L1CAM PURA YAP1 ATAD2 HMGB1 DNMT3B NRIP1 SP3 PAF1 IFNA2 ITGB2 MYB SBDS DNAJB6 PRKAR1A SMARCA4 C3 EPAS1 IL21 TCF4 IL27 TBXT PDGFRA IRF2 BCL6 KRAS TP73 HSPA5 TP63 HTR7
Column: elife07125s003.xls-Upstream_Reg_Comparison_1_5-fo-2000-2015_QIAGEN_All_rights_reserved

Genes (311): LGALS1 SPI1 NLRP12 PML SP1 STAT2 CDC7 TBXT KDM5A IL1RN FOXA1 S100A4 ZNF148 SOX9 ALG8 CNOT7 JAK1 EBI3 NCAM1 S100A14 MTA3 TNFSF10 CYBB IGF1R ETV5 RUNX1 EWSR1 RLIM ITGB2 FOXO3 ALB PPARG CTNNB1 HLX DEF6 CD24 SNCG RACGAP1 USP13 ERBB2 PIK3R1 VIPAS39 FZD8 NFKB1 APLN NLRC5 CLDN7 SPDEF PRKCA ALG6 SMAD1 TGFBR1 MMP2 FGFR2 ADCYAP1 PTGS2 MAP2K1 SLC2A1 ITGB3 AKT3 RUNX3 IL21 HIF1A TARBP2 CDC14A COL18A1 PPARA GLI1 SMAD2 HAND2 PRKCD CCL2 DNAJB6 ODC1 COMP EHF IRF8 RELA CDK9 PLPP3 SCUBE3 RFXAP CSNK2A1 ZBTB7B MIA GLIS3 PTGER4 ALG5 JUN WWC1 ETS1 SPP1 AR ENTPD5 SMC3 ATG7 IL13 POU2F1 CEBPA ITGAL SOX11 IRF2 CDC42 TAB1 COL4A3 IL27 NRXN1 ZBTB32 SIN3B HTR7 SP3 SMAD3 CAPNS1 ABHD5 EIF2AK2 HDAC6 ID1 IRF4 CALR MDM2 E2F1 CCN2 ACP3 GSTT1 USF2 SMARCD3 SF1 CMKLR1 FOXO1 ESR1 VDR TWIST2 WWP1 SREBF1 HNRNPA2B1 TREM1 TGM2 EGR1 NUPR1 IL10 TFF3 MNT NEUROG1 HDAC1 CLCA2 MOGS HTATIP2 MAP3K7 HGF RETN MITF TLR4 BCL6 PPP2CA PURA IDH1 CDH1 ALG10 IFNL1 BECN1 ATF2 F10 ADRB2 TP73 PRR13 ASB9 IL6 PRPF4 GATA1 BRMS1 GH1 PRMT6 PDX1 MAD2L2 UBE3A FOSL1 SRC NEDD9 TP63 TCF4 FOXA2 FGF7 ACOT8 HIC1 LOXL2 IL4 SMARCA4 TBX5 EEF2K PGR PA2G4 YY1 TGFB2 FGF21 SNAI1 PBX1 BMP7 GATA4 HNF4A KRAS RAD21 MAPK9 GAPDH DYRK1B PCM1 EGF DDOST IL15 NCR2 TGFB1 MCAM CD40 IFNB1 SOCS1 PRKAR1A ITGB4 C3AR1 ELANE RFX5 IRF1 THY1 RFXANK DMTF1 KLF4 PRKRA ELF4 SMURF2 FGF2 PRDM1 FOXP1 MYOC AGT TNFRSF10A MYB GPBP1 FES WWTR1 LRP6 TJP1 SMAD4 TNF TSC22D3 TP53 IDH2 SATB1 SYVN1 LGALS3 USF1 HMGB1 CYP2E1 CHI3L1 ERN1 STAT3 HNF1A MAPK1 GPI SBDS PAF1 KDM4B ELF1 HSP90AA1 IGF1 TNFSF11 CTSV ATG5 TLR3 ITGAV SIN3A AGTR1 TAC4 NOX4 PSMD4 IFNA2 CSF1 FANCC DAB2IP STAT1 OGA KDM5B IL1B CSF2 PLAA CREBBP SRRM1 MYC NR0B2 ELF3 ICAM1 PDLIM2 BCL3 GLIPR2 MGAT4C EPAS1 CBL MEMO1 PDGFRA CDX2 CREB1 IFNG IL3 ADAM15 DICER1 LIMS1 HAS2 CCN5 NR3C1 IL33 FAF1 RYK MAPK7 KDM1A
Column: elife07125s004.xls-Upstream_Regulators_UP_2-fold-2000-2015_QIAGEN_All_rights_reserved
Caption: IPA analysis output for genes changed >twofold. Excel spreadsheet output from IPA (www.ingenuity.com), indicating predicted up- and down-regulated pathways and regulators from Ptf1a cKO RNA-seq data, based on a differential expression threshold of twofold.DOI: http://dx.doi.org/10.7554/eLife.07125.025

Genes (154): MYC RFX3 BCL11B TOP2A UGT2B15 FTL KHDRBS1 STAT5B FABP2 MXI1 CTNNBIP1 DACH1 DDX17 IKBKE PRKACB NOS3 CXCR2 HOXB13 ISX HSPA5 PRL LGALS3 A2M VEGFD PRKACA HNRNPA1 RNF31 CXCR4 SNRK STAT3 CIP2A CDK8 PLAC1 GLRX3 PSMD10 RPLP2 RUNX3 RPS14 VTCN1 FOXO1 TRIB3 MYH9 ACSL5 NDUFAB1 AZGP1 CHD4 DYRK1A NUBP1 NCK1 CALCOCO1 UGT2B17 KDM4C MYOC PDX1 EIF4EBP1 SLC20A1 GTF2I PKM KDM5A BRD4 MTBP PCYT1A ZMIZ1 GLI1 FN1 ZMIZ2 HIF1A HIC1 P2RY2 GLIPR1 FBXW7 PRKCE RPL21 RPL15 PLSCR1 PMEPA1 MED26 RNF14 RPS20 PRKCZ PXN LIMK1 CDC27 NUCLEOLIN SMO ITGB5 EEF1A1 ERF ATAD2 BCAS3 GUCY1A1 SYVN1 GPBAR1 SNIP1 AR GLI2 VENTX CDC45 RPRD1B CARM1 ELK1 SERPINF1 SIN3A CAVIN1 NF1 KRT10 HDAC7 ENO1 EIF4E MEMO1 EIF2A ALOX5 EP300 ATF4 AFF4 SSBP2 RBL2 EGFR RAC1 IRF2 VCAM1 USF1 CXCL2 NCOA5 SRC FTH1 PECAM1 E2F1 CEBPA CLDN7 CDK11B MAML1 ESR1 CD28 AIRE TDG BAD RBL1 RPA2 FGFR4 RBCK1 PIWIL2 IGFBP5 FLT4 TERT RBP3 AHR KLF10 RAMAC ESR2 DNAJC3 CSF1R KAT5 DDX5
Column: elife07125s004.xls-Upstream_Regulators_DOWN_2-fold-2000-2015_QIAGEN_All_rights_reserved

Genes (442): SP1 MAD2L2 PRKACA HSPA5 AR AGTR1 RPL15 SIN3A TDG JUN ABHD5 RPLP2 VTCN1 ALG6 IL13 CD24 TNFSF10 IFNL1 GLIS3 ADRB2 GLI2 FN1 CDC27 ASB9 CALCOCO1 CREB1 RLIM CD40 CAPNS1 PRMT6 TNFRSF10A ALOX5 NOX4 CARM1 FTL CCN5 SPI1 VCAM1 CAVIN1 STAT3 GTF2I PLSCR1 RNF31 SCUBE3 RPA2 MED26 USF2 IRF1 PRKRA MAPK7 RBL1 KDM4C CLDN7 ADAM15 NR0B2 PPARA MNT PIWIL2 NCAM1 BRD4 APLN C3AR1 SOX11 LGALS3 WWC1 WWP1 AZGP1 NEDD9 IRF8 ID1 HDAC1 IL33 SRC KRAS CHI3L1 IL3 RFXANK KDM4B EBI3 MYH9 CDC45 NLRP12 SNIP1 KRT10 ODC1 RPRD1B DAB2IP NCR2 ALB GLI1 VIPAS39 PML S100A4 SPDEF SMURF2 ITGB5 PDLIM2 TAB1 PPP2CA LRP6 MTA3 STAT1 ALG10 ISX ITGAL DMTF1 MIA TGFB1 KLF4 TNFSF11 ETV5 KDM5B NF1 MAPK9 CCL2 HSP90AA1 MOGS BCL6 FOXP1 SRRM1 COMP ELF4 CDH1 DDX5 IFNG PTGER4 IRF4 ZMIZ1 KAT5 CTNNBIP1 EHF TGFBR1 HAS2 FTH1 SBDS IKBKE TREM1 ESR2 FOXO3 ERF HMGB1 TARBP2 BECN1 IL21 RFX3 KDM5A TAC4 THY1 NUBP1 SMAD3 CXCR2 DNAJB6 NCOA5 CEBPA IDH1 CDK8 TWIST2 HIF1A PRL GUCY1A1 CDK9 SMAD4 EIF2AK2 LGALS1 KHDRBS1 RACGAP1 ITGB2 EIF2A FAF1 CSNK2A1 NR3C1 GLIPR1 IGF1 ALG5 PIK3R1 PTGS2 MYC RBL2 TFF3 NFKB1 GLRX3 TJP1 ELF1 MXI1 PRKCE GAPDH ZMIZ2 RNF14 ERN1 GPBAR1 HNRNPA1 CXCL2 HOXB13 POU2F1 RUNX3 CCN2 FZD8 LIMS1 EWSR1 HTATIP2 ICAM1 CSF1R IL4 STAT5B MAML1 BCL11B IGF1R MYOC BMP7 GATA4 ZBTB7B PRR13 CD28 MEMO1 DICER1 STAT2 DNAJC3 TP63 FOSL1 TBXT PDX1 EEF1A1 IDH2 PXN S100A14 BAD FLT4 PURA SLC2A1 CDC7 ACP3 CSF2 PRPF4 FOXA2 ATG7 FABP2 WWTR1 VENTX PRKCA HLX HNF4A CHD4 EGR1 IL1RN TP73 PLPP3 PECAM1 ESR1 PLAC1 NEUROG1 PSMD4 GSTT1 ATAD2 MTBP FGFR2 CBL AFF4 FGF7 ITGAV HAND2 MDM2 PDGFRA SREBF1 RUNX1 TLR4 MAP2K1 NUPR1 NUCLEOLIN ATF4 COL4A3 SERPINF1 PLAA YY1 AKT3 F10 SLC20A1 A2M IL27 RAMAC IL15 ZBTB32 JAK1 RAD21 BCAS3 BCL3 CTNNB1 MYB RBCK1 IL6 RFXAP EIF4E PRKACB ATF2 FES MMP2 EGF MAP3K7 DYRK1A AIRE ITGB4 SMAD1 TSC22D3 PRKCZ SP3 ADCYAP1 COL18A1 TGM2 PKM SIN3B IRF2 CDK11B PGR RELA FGF2 SOCS1 MCAM NCK1 CYP2E1 ELF3 FGFR4 CNOT7 PBX1 DYRK1B ELK1 RETN HDAC6 PSMD10 VDR ZNF148 CIP2A SSBP2 AHR SMARCD3 SMO TOP2A RPL21 SYVN1 E2F1 DDX17 EP300 PA2G4 NLRC5 CALR FGF21 TRIB3 SATB1 RBP3 ERBB2 SMAD2 DDOST TP53 BRMS1 TNF PPARG TCF4 CDC42 GPI LIMK1 CSF1 PMEPA1 IGFBP5 IL10 SNRK TGFB2 GH1 PCM1 LOXL2 AGT ELANE HIC1 EPAS1 ACSL5 SMC3 IFNA2 ENTPD5 KDM1A TLR3 RPS20 PCYT1A SPP1 EGFR TERT HNRNPA2B1 MAPK1 PRKCD ALG8 CXCR4 CDC14A FANCC ITGB3 PAF1 RAC1 UGT2B15 ATG5 FOXA1 NRXN1 SOX9 HTR7 DEF6 CTSV ETS1 SNCG USP13 P2RY2 TBX5 EEF2K ACOT8 UBE3A GATA1 RFX5 GLIPR2 CYBB SF1 HNF1A HDAC7 CLCA2 ENO1 UGT2B17 IL1B IFNB1 NOS3 GPBP1 KLF10 FBXW7 VEGFD CDX2 PRKAR1A NDUFAB1 CMKLR1 HGF DACH1 EIF4EBP1 FOXO1 RPS14 SNAI1 MITF CREBBP MGAT4C PRDM1 USF1 OGA RYK
Column: elife07125s004.xls-Upstream_Reg_Comparison_2-fold-2000-2015_QIAGEN_All_rights_reserved

Genes (255): CDCP1 SLC37A1 LIF KALRN DHRS3 CALU PRSS22 RALGPS2 CST6 CLDN7 IL13RA1 MST1R RPS6KA2 FERMT1 TTC9 EPPK1 OTUB2 CSNK1D KLF5 MISP PLAUR CXCL3 VCAN CCL20 MALL PAK6 TMC5 SORL1 OXSR1 CDH1 TSC22D1 ERO1A CDS1 KLF6 PRSS8 DPP4 RASEF IER3 SDC4 NFKBIZ ADAM8 GDPD3 C1orf74 SLC16A3 TNFRSF21 KCNMB4 EHD1 GNA15 EGR1 CYB561 SESN2 ELF3 IKZF2 DUSP4 DUSP5 NHSL3 FOXQ1 SACK1H PHLDA2 TGFA OVOL2 IL1B EGLN3 AREG CLCF1 ALAD GLTP CD274 MAP1LC3B TSPAN1 ELK3 DUSP1 YWHAZ C6orf141 TMC6 STON2 VEGFA LMCD1 LDLR PHLDA1 GDF15 WFDC2 FOS PLEKHA7 DNAJA4 EREG DENND2C IL1A C1orf210 PIM1 DLG3 ARHGEF3 PROM2 TUBA4A PLEKHG1 ST3GAL5 SERPINB5 RIPK4 EPCAM ADGRF4 NIPAL1 TSPAN15 SERPINB2 ST14 RAB17 SLC2A3 MAST4 ALDH1A3 BMAL2 KRT7 GALNT3 GRHL2 KLF7 HPGD MAOA EHF ACP6 PPL NT5E TACSTD2 SMIM14 KCNK1 MAPK13 PGM2L1 EPS8L1 SCEL LAMA3 TNS4 EFNB2 SCIN PTHLH PPP1R15A SLC41A2 LAD1 C11orf52 TFPI2 ITPR3 KDF1 INAVA TNFRSF10A TNFSF13 LHFPL2 FA2H PCDH1 MAP7D1 HS3ST1 ACOT11 ESRP2 MMP14 ESRP1 RAB25 CDA NFATC3 TNFRSF12A VMP1 PIK3CD F11R TIMP1 ADRB2 EEIG1 CGNL1 HBEGF SCNN1A ELL2 CTNND1 CGN PNMA2 PTPRE KCNN4 SEMA4B NAV3 BSPRY SYK ERP27 JUP UBD BTBD8 IRF6 JAG1 ZFP36 TMPRSS4 CHCHD7 ZNF608 VAMP8 ARHGEF10L SLC9A1 PON3 TOR1AIP1 TMEM154 INPP4B TMEM45B NDRG1 RAC2 EMG1 SYTL5 CAPZA1 SDC1 MYO1D ERBB3 PRNP TC2N CXCL2 MPP3 MCTP2 SPRY4 FBP1 HOOK1 KIAA1217 LRATD2 B3GNT3 SP110 SFN DUSP6 S100A6 EPHB3 ANGPTL4 PTGS2 GCHFR STAP2 SERPINB1 DSC2 TMEM65 EPB41L5 G0S2 AMPD3 FUT2 PTX3 FRK CLDN4 C1orf116 SPINT1 DENND1C S100A14 MPZL2 TTC39A ITGB6 TMEM87B RAB11FIP4 ANKRD22 EPN3 SCARB2 UAP1 CDC50B IL13RA2 UPP1 PRKCH MXD1 KRTCAP3 VSIG1 MAL2 EFNB1 NR3C2 NAMPT PPP1R14C ITGA2
Column: elife07125s002.xls-ras_mus_txt-Former_Symbol
Caption: Files used for RNA-seq analysis. Excel spreadsheet containing (as tabs) files used in R analysis of RNA-seq data, including differentially expressed genes (false discovery rate < 0.05), gene signatures of RAS dependency, classical pancreatic ductal adenocarcinoma (PDAC) and exocrine-like PDAC, and ‘palette’ file used for color-coding volcano plot.DOI: http://dx.doi.org/10.7554/eLife.07125.023

Genes (19): GPRC5A TFF1 AGR2 CAPN8 MUC13 TMEM45B GPX2 ATP10B ELF3 ERBB3 LGALS4 ST6GALNAC1 PLS1 FXYD3 SDR16C5 TOX3 TSPAN8 FOXQ1 TFF3
Column: elife07125s002.xls-classical_mus_txt-Former_Symbol

Genes (19): PLA2G1B CELA3B REG1A CPB1 CLPS CFTR PNLIPRP2 PRSS2 CELA3A REG3A SLC4A4 SPINK1 PNLIP CTRB2 CEL GP2 REG1B PRSS1 SLC3A1
Column: elife07125s002.xls-exocrine_mus_txt-Former_Symbol

Paper: PMC4536747
